Paper: PMC10927979
Source: Rummagene, which extracts columns of genes from supplementary tables. Genes are given as human symbols even where the study used another organism, and not in the table's order.

Column: DataSheet_2.xlsx-CTR-POLY-Gene_names; DataSheet_2.xlsx-POLY-POLY275-Gene_names
Genes (90): IGFBP4, ITGA2, CD276, IDO1, GJA1, GBA1, MYD88, AIMP1, ADA, PTGS2, PLAA, PRKD1, MVK, PSMB4, CXCL6, STAT3, CXCL10, PSMA6, TBC1D23, IL1A, IKBKG, CD59, TOLLIP, PARP4, NT5E, RIPK2, ITCH, ABR, F11R, APOL2, LTA4H, PRKCA, PIK3C2A, CASP1, STK39, NMI, THBS1, S100A9, CFB, GPX4, ANXA1, TNFAIP3, PLSCR1, MAP2K3, B4GALT1, SMAD3, MIF, VCAM1, CD47, YWHAZ, LYN, AKT1, RPS19, SNAP23, C1QBP, OLR1, SEH1L, IL18, NFKB1, PTX3, HNRNPA0, CCL20, CEBPB, PTGS1, RELA, CTSS, HMGB1, AOX1, CD163, GPX1, HMOX1, CD44, LIPA, CD14, PYCARD, ABCF1, ICAM1, NOTCH2, F3, WNT5A, IL6ST, TLR2, IFI16, NFKB2, LXN, S100A8, PRCP, ZYX, CASP4, SERPINE1
